Paper: PMC9137629
Gene lists read by software from the paper's tables and supplementary files (Rummagene). Names were converted to human gene symbols, whatever the organism studied; row order is not kept.

Column: animals-12-01250.nxml--Gene
Caption: that the AT-skew of COII and ATP8 and the GC-skew of ND6 were positive (**Table 3**)  Variation analysis and base composition of 13 PCG genes in RanaND1ND2COICOIIATP8ATP6COIIIND3ND4LND4ND5Cyt bND6
Genes (12): MT-CO1 MT-ND1 MT-CO3 MT-ATP6 MT-CO2 MT-ND6 MT-ND2 MT-ATP8 MT-ND4L MT-ND5 MT-ND4 MT-ND3
